Paper: PMC10250548
Source: Rummagene, which extracts columns of genes from supplementary tables. Genes are given as human symbols even where the study used another organism, and not in the table's order.

Column: 41467_2023_39063_MOESM6_ESM.xlsx-X-Sequences_X
Caption: NSPs were identified solely by THRONCAT (9.4%) or BONCAT (9.6%) (Fig. 4c, Supplementary Data **3**)  Supplementary Data 3
Genes (309): PKP3, ZMYM2, MRPL27, FOXM1, CCDC12, IFITM2, SHOC2, CHP1, HPCAL1, RBM19, PIK3C2A, SETD3, FDX1, SAP30BP, RAB23, PI4K2A, SEMA3B, DLGAP4, CRAT, WDR11, LRP10, ACSF3, PLXDC2, ZNF346, DBT, STK38, CCN3, LSM12, DECR2, CDCA3, EEF1E1, AK4, GOLGA1, ACOT8, OSGEP, PRMT7, STXBP2, RNF149, PRELID1, HMGA1, PCCB, RPL38, CISD2, UBR7, INTS3, PRDX4, CCN5, DCXR, KLHL9, MTOR, HERC5, EXOSC7, GHITM, GEMIN5, ACOX3, RHOF, VASN, DARS2, SNX17, HDHD5, DDI2, MRPL23, LZTFL1, SNAP23, CEP55, ZNF598, NBN, NDFIP1, TOM1L1, HSD17B12, H3-7, H1-1, LMF2, SERPINB9, STX12, TPBG, PTDSS1, POLR1A, TRIOBP, SIN3A, METTL3, MRM2, ZC3HC1, SH3BGRL3, SETX, THOC1, MGA, FTSJ1, MAN1B1, IPO11, CRLF1, POLR2J, WDR77, KCNH2, WASHC4, FAIM, POGLUT2, TRIR, RETSAT, CHPF2, EI24, RAB32, ATP9A, SPCS3, INA, PPP1R11, ABHD16A, NDUFS6, NDUFA2, FURIN, LCLAT1, TOM1L2, CLPP, PARP12, GTF3C2, GTF2IRD1, WASHC5, SSU72, WRN, GMEB2, ST3GAL1, PTGS2, ARSB, SLC35A4, CRIP2, DAD1, NENF, AGO1, NFYC, HSD17B11, H2AZ2, RPL37, CNOT3, GNB5, ISCU, SCARB2, TRRAP, GORASP1, NSD3, GSTZ1, GAMT, TXNDC15, TNFRSF1A, FERMT1, OTUD6B, SRSF5, SSNA1, DDX11, TP53RK, DDX31, NT5C2, SLIRP, HACL1, POLR3A, TMF1, PIAS2, APIP, BRD3, CASP8, KCTD3, TENT2, NUP58, TAB2, SMAP1, PDPR, USP13, RNASET2, YIF1B, LRPAP1, NPR1, WDR41, BMP1, POM121, BIRC2, TENT4A, AAK1, VRK2, LAPTM4A, GATA2, KCMF1, CASC3, MRPL43, PHF5A, PRAG1, LCMT2, PYM1, RAP2C, ATF7, BID, UBE3A, MRPL14, RNF126, RNF5, EXOSC8, FN1, STAT6, MUC16, NVL, F3, INTS7, H1-3, RPS19BP1, METTL2B, EIF1, DCPS, MED20, SARAF, DNAJC13, CMIP, TMSB4X, AGMAT, ANP32B, MMAB, MT-CO2, SAMD9, AAMDC, SYMPK, SOD1, DUS3L, PDCD2L, WDR5, HTATSF1, URI1, RUNX1, SRSF11, CBX8, RBM4B, NFYA, CTNNBL1, DHX37, PHLDA2, HINT2, PPIL2, THAP11, EPB41L1, TTC7A, GOSR2, LDB1, CMTR1, CTIF, ARFGEF2, OBI1, RBM38, MORC3, CTSB, ACBD6, PARVA, ACTR1B, YTHDF1, PTGR3, RRP7A, ANKZF1, TUBGCP3, CDC34, STAMBPL1, TSC22D1, DHRS7B, SMARCA1, DHRS7, TMEM214, NECTIN2, DTD1, TRAF7, ARMC5, ACY1, ADD3, SCAMP1, SURF6, MRPS23, SMAD2, SMYD3, DNAJB12, COG6, CA2, DCAF8, PSMB10, MSTO1, ESRP2, STX7, POC1A, GPRC5A, RDH13, RBMXL1, SERPINE2, ANKMY2, RIOK1, FBXO22, WDR44, CDK13, PTMA, PDE2A, NDFIP2, MT-ATP8, GLIPR2, TAX1BP3, FIP1L1, KIAA2013, CD59, GATB, FHL1, EDF1, C5orf24, OSBPL11, SYDE1, ATP2C1, DHRS4, AKAP12, INTS10, SLC38A1

Column: 41467_2023_39063_MOESM6_ESM.xlsx-Y-Sequences_Y
Caption: NSPs were identified solely by THRONCAT (9.4%) or BONCAT (9.6%) (Fig. 4c, Supplementary Data **3**)  Supplementary Data 3
Genes (316): GABPB1, ASPM, EMC2, EP300, ACAP2, COA7, TIMM17B, FBXO11, PPP1R14B, MAP3K2, CLK3, DNAJC3, MCAT, MZT1, RHOC, MYL9, CHST3, WDR73, DIAPH2, MAPKAPK2, YTHDC1, SLC12A2, CBX1, PITX1, ZBTB1, ZC3H12C, CIRBP, EDRF1, LLPH, SF3B4, KIAA0586, PDCD2, MRPS5, ZNF486, ABCB10, SYNE2, RANGRF, RPLP2, KDM5C, RCN1, DNMBP, ENOSF1, NEDD4, GLE1, MPC2, TACO1, EPS15L1, CBFB, KATNA1, PRCC, XPNPEP3, MAD2L1, BARD1, NXN, KHDC4, SZRD1, KANK1, EFHD2, UTRN, PPIG, SPAG7, PDCL, KIFBP, CDCA7, AKAP13, VPS37A, ERCC3, MPI, CAMLG, IKBKG, TSPO, OSBPL3, PDIA5, VPS33B, QPCTL, JMJD1C, GAR1, VPS16, SH3BGRL, GRB10, VTI1B, SNRPG, MAP2K4, DNAAF10, CCDC77, LAMTOR5, ARIH1, PFKFB2, COMMD5, SPAG9, RSL24D1, HIGD2A, GOLGA3, MAP2K7, METTL26, GOLGB1, EPS8L2, CNOT8, SH3PXD2B, PRIM1, DHRS3, DYRK1A, LSM5, TMEM14B, DGKA, MYO18A, TMEM9, MBNL3, TDRD3, HMGN5, UBAP1, UPF3B, SF3B5, XXYLT1, CHRAC1, MIB1, PTTG1, UBQLN4, SLBP, AATF, MED27, YKT6, SCAF8, ZNHIT6, COPS8, BDH2, RIMOC1, FCHO2, CLP1, ZFYVE19, PTOV1, MOB1A, CEBPZ, TCEAL3, ARL15, CIAO2A, EFR3A, ITGB5, ETV3, MIX23, TFCP2, FBXL3, CHD1, HACD3, PFDN4, MRPL53, IWS1, PTGES3, DNAJC21, RNF7, COX6C, CKS2, RAD51, WBP2, TRAF2, LPGAT1, ERO1A, IKBKB, DSN1, SLC25A32, TTC4, MRPL58, GABARAPL1, ORC6, CIT, GABARAPL2, MTHFS, ADO, E2F7, GLRX2, CDK5RAP3, UQCRB, TOMM5, TRIM47, ASS1, WIPI2, WDR4, ZNF706, NDUFB9, STK24, SAFB2, SVIL, ZNF787, KGD4, RFWD3, CNPY3, AARS2, HMG20A, SMIM11, CCS, DCTN3, TRIM27, SASH1, GTF2H2C, TTF2, USP33, CXADR, DNAJC19, TDG, MIS18BP1, CAMK1D, ANKRD50, YRDC, PKN3, CEP72, BIRC5, ABCB6, STRN, SMNDC1, UQCC5, PPIL4, FBLIM1, ALG2, STX6, AKAP17A, SPPL2A, KNL1, EMC10, SPOP, TMEM126A, RNMT, TOPBP1, CHST14, RPS6KB1, NDUFB1, TMX1, GEMIN6, OTUD5, GNE, AKT2, NR2F1, COQ10B, DOHH, CMC2, UBXN7, CHERP, DGCR8, CENPE, HDAC7, SNX27, COQ8A, MRPL51, CHCHD10, PDLIM2, RAB9A, MGME1, GABARAP, LIMD1, DERA, CHM, VHL, SF3B6, TASOR, COMMD4, CTR9, FIBP, ATN1, PCYT2, TARBP1, RSF1, MADD, NEDD9, RPP25L, MRPL1, CMAS, GRB2, RFK, CDCA2, NCBP2, FKBP2, POLR2I, GRK6, TSLIG3A, FNBP4, CCDC59, CDKL5, ATP5ME, RCHY1, PHF19, MED8, RAPGEF6, EXOC6B, REL, PUM2, C11orf58, NEDD4L, GSTM1, FUNDC2, CFAP20, AHR, TRIM11, OGFOD1, ALDOC, FBXL18, SYNJ2BP, URGCP, PPP2R5E, DPP7, PDZD11, LATS1, SS18, TMA7, GALT, PABPC4L, FASTKD5, SCNM1, ATP5IF1, URB1, CHID1, UBL4A, NDUFC2, MTCL1, FLYWCH2, USP4, COQ9, TRIP4

Column: 41467_2023_Article_39063.pdf-28-Unnamed_0
Genes (24): LDLR, FHL1, PLSCR4, UBAP2L, HMGCS1, WARS1, PITPNB, SFPQ, ASNS, UCHL3, HSPA1A, PABPC1, HSPA5, EIF2A, FCRLA, ATP6V1B2, CHORDC1, NUCLEOLIN, PDIA4, MEF2B, RPL30, HSPA8, GTF2I, ST6GAL1

Column: 41467_2023_39063_MOESM7_ESM.xlsx-LFQ_Intensities-Gene; 41467_2023_39063_MOESM7_ESM.xlsx-Significant_Genes-Gene; 41467_2023_39063_MOESM7_ESM.xlsx-Identified_Proteins-Gene
Caption: steady-state conditions, 169 (~32%) were not detected 0–1 h after anti-IgG stimulation, of which 11**4**  Supplementary Data 4
Genes (634): MSN, PRPS1, RNASEH2A, POLR2A, PDIA3, PTMA, PGK1, NDUFA5, GMFG, GOT2, COPS3, YWHAB, P2RY4, RPS12, RHOA, NCAPD2, ATP5PO, HADHA, CTSZ, EEF1A1, COX5A, ASNS, VAT1, SEPTIN7, HSD17B10, NPM1, COPS2, UBE2C, TUBB4B, FARSB, CKAP4, TLN1, AIP, UCHL1, MCM4, TUFM, GLO1, NUP98, HSP90AA1, SEPTIN9, VBP1, ATP6V1A, FABP5, EEF2, RACGAP1, KIFC1, SSB, MMADHC, SRPRB, CKAP2, DDB1, CELF1, DCAF13, SF3A1, EIF3H, B2M, UBA1, SMC4, TARDBP, EIF4G1, TPT1, LCP1, SSR4, RAB5C, CHORDC1, ATP5F1B, EIF4A3, NME2, CORO1A, CKAP5, MSL1, RPLP0, H4C8, RANGAP1, PHB2, SEH1L, HNRNPH1, ABCE1, EIF4A1, GNB1, NOP58, HMMR, FDPS, PRDX1, RPS19, GRSF1, HSPB1, CLIC1, PAICS, MCM2, GRN, TPX2, CBX5, ACTB, EZR, DECR1, RFTN1, RBMX, RPL10A, WDR1, EIF3K, CCDC6, ESD, PDCD5, PEBP1, GARS1, MBD5, HMGA1, CCT8, TXNDC5, MDH1, ZFR, LARP4, FDFT1, POLR1E, ITGB1, PDIA4, RECQL, PSMD11, PARP1, EIF5, TUBA1B, LRPPRC, DKC1, NOP2, PDAP1, SCP2, PRPF19, FXR1, HSPA5, NUSAP1, RACK1, PAK2, GNAS, LSP1, TK1, MYL6, RALY, GDI2, SSRP1, CCT2, FIP1L1, KIF5B, VTA1, TUBB8, PSMC1, ATP6V1B2, CBX3, CYP51A1, NFYA, HNRNPF, ACTR3, MDH2, ALDOC, ATP6V1G1, RUVBL1, SND1, LRRC59, PFDN1, CSE1L, EEF1G, AK2, NUDT21, AKR1B1, EIF1, NACA, DNMT1, RPL24, PSMB3, MORF4L1, CCT5, MKI67, PCBP1, PRKDC, PPP1R2, ATP2A2, EPRS1, MTREX, EWSR1, HNRNPA1, H3C15, NUP153, SNRNP200, PSMA7, RPS17, DBI, LSM12, ARPC1B, USP22, H2AZ2, RPSA, COPS5, DBNL, NDUFV2, TMPO, FKBP4, SET, STXBP6, RAC1, DPYSL2, CDCA8, RPS2, PSME3, PIN1, PDCD6IP, GMPPA, RANBP1, SRP14, EIF3A, EIF3F, BUB3, HMGCS1, HSPA1A, MRPL44, TPD52, CORO7-PAM16, KPNA2, PFDN2, NELFA, CCNB1, SDHA, BTF3, PSAT1, PKM, PLIN3, PSMA1, PHF6, SRRM2, YARS1, CD79B, NUDT5, RBBP7, MAP4, IL16, APOL2, H2BC5, HCFC1, GPI, ATP5PD, SMC2, RPL21, CCT3, COPG1, CALR, DNAJC7, CANX, EIF3E, VDAC1, RPN2, KARS1, BLMH, IFI16, DDX6, CFL1, PRKAR2B, RTF2, HNRNPU, STRAP, NDUFS6, TAGLN2, FAM3C, YBX1, LDHB, RPN1, EIF3I, G3BP1, IGF2BP1, CIAPIN1, MEF2B, PSMC3, RPS27A, SMARCA4, MYDGF, CD38, DDX18, EEF1D, CALM2, GLUD1, NCAPG, RBM14, CLTC, LASP1, ETFB, TXN, HMGB2, CTPS1, AHCY, SEC62, UQCRC2, TCP1, WARS1, DNTTIP2, EIF5A, YTHDF2, PSMB1, AIFM1, ARPC2, PPIB, YWHAZ, RPS4X, NASP, SKP1, RPL14, UBL5, CCT6A, LDHA, BCLAF1, TMEM209, XPO7, RTCB, PRDX5, PCLAF, PCK2, SF3A3, SF1, PSMD13, ATXN2L, UGP2, TXNDC9, PRMT1, NNT, GAPDH, GRHPR, ENO1, RPL11, KHSRP, HSP90AB1, LCK, RAB1A, SUMO2, RANBP2, CHCHD3, DNAJA1, SAE1, PTBP1, LUC7L2, C12orf57, YWHAQ, NAP1L4, IMPDH2, PA2G4, H1-5, RPL8, GMEB1, NHERF1, HSPH1, ZNF143, RPL7A, PPIF, COPB2, PABPC1, MZB1, DNAJB1, CCZ1, TPR, ACSL4, HNRNPAB, TNPO1, SEPTIN6, FCRLA, MAPRE1, CHMP1A, EIF6, TFRC, LAP3, RPL37A, FUBP1, PCBP2, RPS3A, UQCRC1, PFDN5, ELOC, RPS11, HNRNPC, CHMP2B, HNRNPA2B1, PLCG2, DCAF7, GSTP1, EXOSC9, RPL30, TMSB10, CAPRIN1, RPS15A, NUFIP2, CYCS, ILF2, MTHFD2, MCM5, NOLC1, TUBB, TRIM28, UCHL3, RNPS1, TALDO1, FLNA, PLK1, FAU, VDAC2, MTHFD1, RPL12, RPA1, COX5B, TIMCC, LDLR, MBNL1, GLOD4, HNRNPL, HLA-C, LMNB1, NDUFS1, CCT7, JCHAIN, AARS1, HSPE1, SYNCRIP, EIF3G, LIMD2, EIF2S3, PPP2R1A, TPI1, FASN, PSMB7, RBM39, PYCR1, USO1, MTAP, SRP9, RCC2, HNRNPDL, ARHGDIB, UPF1, RPL5, RPL17, AGR2, WTAP, PSMA6, CHCHD2, ELF1, HNRNPD, RPL23A, PSMC4, ECH1, PSAP, EIF2S2, SUCLG1, NAMPT, DHX15, POLD1, H1-4, NONO, DUT, APLP2, SAP30BP, MRPL53, RPL18A, AIMP1, SRP54, OSTF1, RPS3, MSH6, YWHAG, ATP1A1, ATIC, RPL31, PSMB10, DCXR, CACYBP, SLC3A2, ATP5MK, HMGB1, DLGAP5, CSRP1, XRCC5, HYOU1, RRM1, RPS7, XRCC6, HSPA9, SCML2, PRELID3B, YWHAE, ACTG1, DDX5, DDX17, PLSCR4, SEC31A, PARK7, LARS1, ETFA, PRKCSH, PSMC2, HSPA8, SFPQ, PGLS, CPNE3, RAN, CDC42, HSPD1, GNL3L, NUCLEOLIN, YME1L1, ATG3, DDX21, HLA-B, TKT, PDCD4, STX7, POLDIP3, RAE1, ILF3, SARNP, HCLS1, ADH5, KIF11, PFKM, RPL28, STMN1, SRPRA, TUBB3, PCNP, SF3B1, PSME1, DHX9, TPM3, ACTN4, EIF3D, MTPN, H2AJ, SAP18, H2BC21, PPA1, PSMA3, IDI1, RAD23B, ACLY, RPL9, ACAT2, ZNF460, TMOD3, RAB8A, DDX3X, ERAL1, PRRC2C, RBM28, FHL1, PUF60, UBE2S, RPL26, CCT4, RAB11A, MCM6, SSBP1, MACROH2A1, ARCN1, SPAG5, UBA2, RUVBL2, PHGDH, ALDOA, EIF3C, XPNPEP1, METAP2, ACTR2, PHB1, LTA4H, SRI, SLC1A5, UBAP2L, PSMA2, PGD, MRPL12, ST6GAL1, IDH3A, RPS5, METAP1, MCM7, EPB41, CAND1, CAPZA1, CAP1, MYH9, HNRNPK, LRRFIP1, DLD, CTNNB1, PRPF40A, HNRNPR, PSMD4, P4HB, CNBP, PSMB2, PPP1CC, SQSTM1, GART, BCAT1, PDIA6, NMT1, PSMC5, PCNA, ALDH2, RBM4, RBBP4, PGAM1, RBM26, PFN1, PPIA, DCTN2, ELAVL1, PNPT1, RPS16, SLC25A5, CLINT1, GRB2, HMCES, FH, HNRNPA0, ARHGDIA, STIP1, EIF2A, PITPNB, TOP2A, SEC24C, CNN2, PFKP, ATP5F1A, GMPS, SOD1, RBM23, GTF2I, ERH, FUS, FAM111B, NANS

Column: 41467_2023_39063_MOESM10_ESM.xlsx-Supp_Fig_10-Gene_names
Genes (1652): IARS2, BAG2, PSIP1, AGPS, PPP6R3, PDLIM5, PSMB4, CYRIB, OGDH, SLC1A5, UQCRB, PCID2, RPA2, AHNAK2, AHCY, EXOSC2, ADSS2, SMARCA4, MRPS27, PCBP2, NDUFAF2, ACTN4, PMPCB, GLUD1, PPAT, DDX56, IARS1, CAT, LRRFIP1, PICALM, TCERG1, M6PR, CNP, CHLSN, FEN1, HSPA1A, SRSF9, DNAJC8, VBP1, U2AF2, EIF4A3, GNB1, NME1-NME2, MYBBP1A, EIF2B1, SNRNP200, TSR1, SRSF6, NPM1, RFC3, IGF2BP3, ACAT1, ALDH1B1, NPEPPS, CDKN2A, VPS35, DDX6, RPL27, DNMT1, GNAS, COPB2, FBL, TOMM40, RTN3, SFXN3, DNAJB11, CHORDC1, SLC16A1, SMC3, LUC7L2, NACA, VAPA, EIF3B, HNRNPL, GCN1, U2AF1, ACO2, KPNA2, DDX5, PRKCSH, USP10, GBE1, HNRNPDL, FXR1, ANXA6, GOLIM4, MDH1, PSMD3, HPCAL1, PSMB7, LUC7L3, AKR1B1, CHERP, RRBP1, PSMG1, PSMB2, AP3B1, CLIC4, AIMP2, TRIM28, NIPSNAP1, ALDH3A2, CSE1L, IDH3A, GNS, DYNC1LI1, PHF6, BCAS2, UGDH, RAB10, PAPSS1, AP2M1, PDHA1, SERPINB6, CELF1, CALM3, FTSJ3, YBX1, TMEM33, HTATIP2, PRDX2, BZW1, CCT3, HADHB, RPL23, DLD, JUP, TIMM23, KPNA3, EPHX1, EIF3A, EIF2S2, HNRNPF, RPL18, HMGB3, ALDH7A1, ATP6V1A, EEF1A2, PSMD14, CLU, CCT2, ATXN2L, MRTO4, NUP210, PDIA4, RPF2, NUCB1, SEPTIN6, FKBP3, RPL7A, SEPTIN11, ZNF207, OXCT1, UBE2M, XPOT, GNL3, PRKDC, CPSF7, DCTPP1, LMNB2, DSG2, COMT, GALNT2, SCP2, PPP2R2A, COASY, S100A11, G3BP1, NDUFS1, EIF1, WDR74, ECH1, MACROD1, SRSF5, ARHGDIA, RCC2, TAF15, MACROH2A1, HSP90AB1, ANP32B, ALDH9A1, DLST, EDF1, GAPVD1, RBM25, NIFK, RPL11, NAXE, RALA, EIF5A, MKI67, CAPRIN1, CTNNB1, TBCB, PSMD7, KPNB1, NDUFB11, HP1BP3, CALU, IPO7, FHL2, PEDS1-UBE2V1, PDE12, PRMT5, ATP1B3, PSMD1, HSPH1, UBE2N, SDCBP, TBCA, PSME3, ATAD3A, ERO1A, S100A13, INF2, EEF1E1, RCN1, PARP1, CLIC1, ANXA4, HSPE1, HNRNPR, GLRX3, PSMC6, TKT, RBMX, SRP9, SEH1L, CLINT1, STAT1, RPL6, HK2, ARPC1B, PARVA, SRSF3, RPS20, SKP1, H2AC12, EZR, NASP, SF1, AAAS, PLEC, COLGALT1, PAFAH1B1, NPLOC4, MAPRE1, PSMC3, DDX23, CPNE3, HNRNPU, RBM3, PSMA7, SUCLA2, SLC7A1, MRPL38, ECE1, PBK, COX4I1, SLC3A2, SLC2A1, SYNCRIP, RO60, MISP, TMED2, PRPF40A, CTTN, BANF1, TMX1, RFC4, IPO9, LMAN2, MRPS23, MARS1, RPLP1, DRAP1, RPL32, IPO4, UBE2Z, SF3B4, PES1, PMPCA, CHD4, SLC38A1, EIF3I, PUM1, TNPO3, UMPS, SNRPA, GNL2, GPS1, SF3A3, AKR1A1, NAP1L4, DHCR7, ECI1, CCT4, RPS14, GNAI3, NUFIP2, EPB41L2, TPD52, ACSL3, TRMT112, XPO7, PAICS, ARHGAP1, TMED9, KHSRP, AP3M1, BOLA2, MVP, DNPH1, TRIM25, PCNA, COL5A1, CFL2, HMGB2, SACM1L, FKBP9, MCM7, PPP2R1A, IVD, PPP2CA, RAB3GAP1, PSMD5, RPL38, PSMA1, LYAR, ARHGAP17, RPL18A, RPL30, EBP, SHMT2, CDC37, TPT1, SEC22B, SRP14, PSPH, TWF1, PFDN1, CLTA, PUM3, IQGAP1, PPT1, PMVK, ADK, SEC61B, APMAP, AHSA1, ACOT9, MCM5, HDAC2, CMBL, PRDX3, COA3, PLAA, MT-ATP6, GTPBP4, PGM1, HM13, IDH1, NMT1, GLS, RANBP2, ACLY, EIF2B2, GSTK1, TXNDC5, EIF4A1, TMEM214, IPO5, ETFB, COPG1, RAP1B, ANXA3, GDI1, CACYBP, CRKL, OXSR1, ARF6, SMC1A, NANS, PPP1CA, PTGR1, FLOT1, SRSF7, ZFR, CMPK1, RPS5, GAPDH, FKBP1A, ATP5PO, AKR1C2, DBN1, PC, RPL34, PSAT1, RPS15, FH, DYNC1H1, SSRP1, MAP4, UCHL3, SDHA, MYO1E, PNP, CCDC47, ARPC2, GDI2, ROCK2, NONO, DDX21, PSME1, SNRPE, ECPAS, TBL2, SH3GL1, SUCLG2, DPM1, CNPY2, HK1, PSMB1, ABCD3, RPS23, CTSD, RHEB, LRRC47, CDA, ACADM, YWHAH, TBCD, TIMM13, GATAD2B, SNX1, RFC2, CAD, CUL4B, NOMO2, TRIP13, AIFM1, COPS2, SLC25A11, ELOVL1, AIP, SOAT1, BRIX1, SEPTIN9, PPM1G, AFG3L2, FUBP3, GEMIN5, AK4, NPTN, PCBP1, TAGLN2, RPL29, THRAP3, LIMS1, TOP2A, HDLBP, NR3C1, UBE2V2, MTHFD1, MCTS1, EIF3J, GPD2, CCDC86, SNU13, FKBP4, ASPH, HNRNPD, RPL23A, NPC2, RAD21, SNX12, TUFM, MOB1A, ANXA2, STK24, ILF2, MDH2, PMM2, TMEM43, ARCN1, ZNF326, PRDX6, SPR, NDUFS2, PRMT1, SPTBN1, SRPRA, RPL19, RER1, TYMS, NOLC1, RUVBL1, VTA1, KPNA6, CUL3, GFM1, LPP, ILK, TUBA1B, FTH1, WDR12, MAGED2, IMPA2, PFDN6, MYH9, RPL13, HCFC1, SCAMP3, VPS29, TAGLN, COPS5, NUP43, APEH, TUBA4A, CPNE1, KDM1A, SF3B1, CHCHD3, MRPL3, ATP5PB, TRA2A, RPL24, SLC25A1, STOM, SAMM50, LETM1, LONP1, CBX3, CLPP, HARS1, PSMA3, CHCHD2, NUDT5, SF3A2, RPN2, PPIA, USP9X, CTNND1, NSDHL, RPL37A, PPME1, ATG3, HNRNPUL1, SRSF2, MT-CO2, HCCS, HSD17B4, SMARCA5, PITRM1, LGALS3BP, RBM12, UBQLN2, PELO, GRSF1, PAK2, RAB18, GLOD4, RUVBL2, EBNA1BP2, MESD, HSPA5, FIS1, IL18, UBTF, LRRC59, SSR1, TWF2, GOLGA2, STMN1, ATL3, UBL5, SEC31A, EIF3M, APEX1, UQCRC2, NIBAN2, AP1B1, CFL1, NUP50, CYB5R3, AK2, DDX18, SNRPD2, COPE, PNN, RPL5, PPP6C, DDX3X, LARP1, CSRP1, TGM2, DIAPH1, CDH2, H2BC5, EIF4G1, FHL1, GAR1, IRF2BP2, SELENBP1, PRKAR2A, NAA10, SLC25A13, HNRNPAB, CCT5, THUMPD1, POLDIP3, ATIC, SNRNP40, ACSL4, TFAM, NHERF1, MAP2K3, HNRNPUL2, CTPS1, DDX42, PKM, CRIP1, DPYSL3, EIF2AK2, FIP1L1, ESYT2, METAP1, LDHA, L1CAM, EIF2S1, LIMCH1, SRRM2, ISOC1, PSMC5, PRPF6, UQCRC1, DKC1, UFD1, HNRNPH2, ATP5F1A, ARPC5L, RPL4, GRHPR, HSD17B10, COX6B1, RPA3, MRPL39, GOT1, ADGRE2, TXNRD1, PCNP, CBX5, RPL15, KHDRBS1, PDS5A, RPS10, PGAM1, PPP3CA, H2AZ2, PRDX5, RECQL, SSR4, PDCD5, CPT1A, TBL3, EIF3D, DDX1, ST13, ACADVL, CNOT1, GOT2, SLC25A3, ENO3, PSMB3, PSMD2, CCDC6, DEK, SNX2, RNPS1, COX5B, NUP160, HSP90AA1, PHGDH, ALG1, RPS18, TARDBP, SLC16A3, SUMF2, RPL8, TTC1, EXOSC10, ATP5MK, GNPNAT1, FLNC, MAP2K2, RPS16, PSMC1, DSTN, RAP1GDS1, AP2A1, MAPK1, MAGOHB, CKB, SMNDC1, PRDX4, AK3, MIF, SEPTIN7, FAF1, ADSL, PSMC4, ELAC2, TCEA1, SEC13, GCLM, PAFAH1B3, ARPC1A, YARS1, MSH6, HADH, WARS1, EIF5B, DNAJA2, ACTN1, PRDX1, LASP1, CKAP4, SRSF1, TPD52L2, FABP5, SYAP1, DDX19A, NOC2L, PEBP1, MORF4L2, SUB1, PDAP1, AHCYL1, CCAR1, RPS13, SLC25A24, FUS, SRM, RPL10A, AKR1C3, FSCN1, SAR1A, PGP, CAPNS1, BTF3, HINT1, RTCB, DARS1, WDR3, RPS9, LMAN1, WBP11, NUBP2, HNRNPC, SMC2, CTBP1, RTN4, NAA50, RARS1, CTSZ, DDB1, SLC25A5, UBA1, HSPA9, STAG2, ARF4, ATP5F1C, EHD2, SRRT, CTNNBL1, EIF1AX, EIF4B, ACAT2, VDAC3, BAZ1B, RPS29, ITGA5, SON, PTBP1, ZC3HAV1, PCMT1, LARS1, UBE2I, GSTM1, LAMP1, CD59, RPS6, RCC1, CHMP4B, SNRPC, BCLAF1, NAT10, CBR1, CALR, LAP3, ATP6V1B2, ARPC5, PFKM, FARSA, GANAB, MYL6, KCTD12, YWHAE, ARL6IP5, PUF60, ABCF2, H1-2, TRIP6, ZC3H15, TLN1, G3BP2, MARCKS, TCOF1, IK, PTGES2, CCDC124, NCAPD2, WDR82, RPL13A, PLOD3, MRPL11, B4GALT1, TPR, SOD1, BSG, COX20, SARS2, PON2, PRPS1, GCDH, IDH3B, SOD2, NDUFS3, HDAC1, SEC11A, VARS1, MORF4L1, TUBG2, TRAP1, POLR2E, PGRMC1, EWSR1, DYNLL1, GLO1, ERH, DDOST, YWHAB, NUP98, RPL22, UBE2D2, DUSP3, SLC35B2, DIS3, ZYX, RAB2A, PABPC4, DDT, IGF2BP1, RPS3A, RNPEP, BCCIP, HSPB1, SF3A1, RACK1, CTSC, NCAPG, CSTB, TMPO, RAB7A, CDC42, RRP12, PDLIM1, NDUFA9, COPS4, TPM4, PDE3A, ACTB, SEC63, RPLP2, COTL1, TALDO1, SNRPD1, GORASP2, NQO2, WDR5, TOMM7, PELP1, PCYOX1, ESYT1, FAF2, NOP16, RSL1D1, EMG1, RPS25, PFN2, CSNK2B, TECR, PA2G4, PABPN1, ELOC, VCL, POLR2B, ABCF1, CCT7, RAD23B, IMPDH1, FAM50A, GALNT7, PGM2, YKT6, MCM2, CAST, SEC61A1, PSMD6, GNAI2, ADH5, GMPS, ATP1A1, VAMP3, AGFG1, PLIN3, DDX39B, ELOB, SH3BGRL3, TFG, NAP1L1, TXLNA, RPS4X, ELAVL1, CANX, SARNP, USO1, EPHA2, RTRAF, STT3B, RDX, S100A4, RPL35A, B2M, NMD3, DUT, ACP1, EIF3E, TIMM44, TUBA1C, MCM4, RAN, UBA6, DDX46, SFN, PARK7, POFUT1, MRPS34, U2SURP, IPO8, MTDH, ARL8A, FDPS, PFAS, GART, PPP2R5D, MCM3, SKIC8, ATP5F1B, GPX8, ABCE1, DNAJA3, NNT, SURF4, PITPNA, ERAL1, PPIF, PAIP1, PSMB6, HSPA4L, DTYMK, RAB6A, STOML2, SUMO1, EIF2A, PPA2, KIF5B, ACO1, DAB2, RPS24, LMO7, CAVIN1, RPS8, ZNF622, ETF1, TXN, PSMD13, HEBP1, CDK2, RPL21, USP14, NUDC, EEF1B2, MRPS22, PALLD, PDXK, PLOD2, FLII, HADHA, DNAJC7, TOMM22, NUTF2, ACTG1, GRWD1, CNN3, ATP2A2, CISD1, DPYSL2, FLNB, PSMD12, LANCL1, PUS7, RPS27A, RBBP7, NUP35, DNM2, MRRF, PSMG2, ACACA, CLPX, NAMPT, KRT18, DNM1L, WDR1, ATP5MG, NUP85, GPI, S100A16, PIN1, NUP37, GOLPH3, CAV1, ECI2, USP5, LRPAP1, RPL35, ATP1B1, PODXL, RAB21, BOP1, UBE2K, HSPA8, HEXB, COPS3, S100A6, RPS7, PFKP, SNRPD3, PPA1, HNRNPK, HAT1, COX5A, CS, VDAC1, CAB39, KARS1, SHMT1, SERPINH1, PIR, LMNA, NOP56, OLA1, SLC25A22, LSM3, BUD31, CAPZB, SEC24D, H1-5, AP2B1, NUDT21, IGF2R, CISD2, EFHD2, YBX3, ALDOC, PNPT1, BUB3, HSDL2, VPS26A, ACAD9, H3C15, SFPQ, LDHB, MYG1, USP7, SLC7A5, RDH11, CYCS, DHCR24, LAMP2, DHFR, LPCAT1, OGT, RBM39, MAT2A, PRRC1, QDPR, EIF4G2, ZRANB2, GARS1, P4HA2, PSMD8, ATAD1, PACSIN3, PDCD6IP, EIF3C, BCAP31, CAND1, CALD1, PSMB5, TUBB8, LTA4H, PITPNB, PRPF19, VAT1, RPL26, ILF3, UFC1, ITPA, RPS11, ASNS, DNAJB1, PGRMC2, HLA-C, PYCR2, CDCP1, AARS1, SPTAN1, PSMA4, FKBP10, GTF2I, CORO1C, ALDOA, SORD, FARSB, SND1, TIMM50, EIF3G, VKORC1, SAMHD1, PRPF8, MRPL46, TUBB, ARPC4-TTLL3, CSTF3, YARS2, CNBP, RAB1A, MSH2, HSPBP1, TUBB4B, OTUB1, PRMT3, PLS3, NIT2, CLUH, ANXA11, COPS8, RPL12, UAP1, MYL9, HNRNPA1, TBL1XR1, RPS17, ITGAV, SUCLG1, NCAPH, ESD, VCP, CKAP5, TOR1AIP1, PPID, ERGIC1, RPL7, SNX6, SLIRP, PSMD4, NQO1, NAA15, VASP, TRIM16, S100A10, ACAA2, PDLIM7, GPRC5A, ARL3, PWP1, ATP5MF-PTCD1, POLR2H, GNG12, NUMA1, ATP5PD, RAC1, GSTP1, FASN, AK1, YTHDF2, DNAJA1, RBM4, AHNAK, RAB32, AP1G1, COPZ1, ACTR3, UBA2, HSPD1, GNB2, ACIN1, TNPO1, ALDH3A1, RPLP0, UCK2, CAP1, PYCR1, NT5C3A, UBE2T, NARS1, ITGB1, DDX27, EEF2, PLA2G4A, CDC5L, GSPT1, TUBB6, PRPF4, ETFA, EXOSC4, NDUFA6, CDK4, NUCLEOLIN, MYDGF, EMC1, MRE11, SUPT5H, RPL17, AUP1, P3H1, HGS, LRPPRC, CBS, PGLS, VIM, ERMP1, BLVRA, CORO1B, RPS2, RAD50, TMOD3, RPA1, RSU1, MTPN, SUPT16H, TXNL1, EIF2S3, NDUFB10, CSTF1, NUP214, TMED10, ACTR2, ANXA5, TRA2B, HSPA4, PHF5A, NCBP1, TUBB3, PSMA5, STAT3, ACTL6A, SLC35A4, GFUS, PSMD11, RPS12, SAFB, STT3A, IMMT, OAT, CERS2, CAPN2, RAB14, ANXA7, CCT6A, MCM6, RAB5C, HEATR1, SFXN1, ALDH18A1, CIAPIN1, UBAP2L, C1QBP, RAB1B, EMD, RFC5, NUP205, SRA1, HIBCH, MAT2B, RPSA, HLA-A, HYOU1, NNMT, EIF5, RPS26, HGH1, CCT8, UROD, COPS6, RPL36, PFN1, MYO1C, KLC1, CPS1, BZW2, MTREX, CTR9, NOP2, MGST1, RPS3, CRYZ, ANP32E, OPA1, SLC25A6, SET, PGD, EHD1, CD44, PDCD6, HMGB1, DLAT, NCLN, RRP9, SRP68, SNRPN, PFDN5, PDIA6, HDGF, HNRNPM, DCTN2, XPO5, CAPZA2, NOL6, CUL4A, TSFM, ERLIN2, PFDN2, GSTM3, DECR1, TARS1, LGALS1, RBBP4, CLTC, HNRNPA2B1, PGK1, RPL36A, TMED7-TICAM2, DHX9, UNC45A, FERMT2, RBM8A, TRMT10C, POLR1C, TES, ME1, PPP1CB, TFRC, YWHAZ, MMS19, ABHD14B, HNRNPA0, PABPC1, PDCD10, POLDIP2, RPL28, CRAMP1, RALY, EPRS1, COPA, DCTN1, DAZAP1, SQSTM1, VDAC2, XPO1, H2BC11, RBM28, MANF, RRM1, RPL31, SNRPG, SEC24C, KYNU, PDIA3, PSME2, ADAR, GSR, TIAL1, MATR3, SERPINB5, XRN2, TIPRL, VRK1, MSN, RPS19, EIF3L, RPL27A, UPF1, HMGA1, SGTA, TPP2, CTNNA1, UCHL5, TPI1, ME2, H4C8, MTA2, IMPDH2, CYC1, YIPF5, PLOD1, CRTAP, AKR7A2, H1-10, NUDCD1, RNH1, RPN1, HNRNPH3, DHX30, CARM1, NOL7, RMDN3, SNX3, PRPS2, TSLIG3B, SNRNP70, NOB1, TXNDC12, ARPC3, NCKAP1, SMU1, NIF3L1, DDX39A, GFPT1, ABCB7, DNAJC9, CPSF6, KTN1, GHITM, RHOA, EIF6, CYB5B, ITGA3, EEF1D, ECHS1, PTPN1, EGFR, CAPN1, ZMPSTE24, RBM42, PPIH, LGALS3, P4HB, NRDC, ERP29, UHRF1, API5, NOSIP, XRCC5, ENO1, GRPEL1, ANXA1, YWHAQ, GET3, PPP5C, FLNA, NUP133, G6PD, COX6C, XRCC6, PAFAH1B2, UGP2, CTBP2, ERP44, EPPK1, VAPB, PTGES3, EIF3K, NEK7, BAG3, MYL12A, RANGAP1, RPL3, POR, MTAP, SBDS, NLE1, NAPA, TSN, MTCH2, PPP1R14B, FUBP1, BASP1, CARS1, RPS6KA3, UBQLN1, ALDH2, COPB1, DDX17, CHTOP, PYGL, AIMP1, WDR77, APRT, UBE2H, CSTF2, GSTO1, NOP58, SRI, AP1M1, MYOF, PSMA2, RAI14, MTHFD1L, CYFIP1, GRB2, COX7A2, PTPA, NLN, ARF1, RPS27, BPNT1, RAE1, HNRNPH1, STRAP, CCAR2, NUP93, SPCS3, GSS, PSAP, PSMD10, LMNB1, YWHAG, REEP5, EIF3H, SNRPA1, RPL9, SF3B3, EEF1A1, TPM3, SRPRB, PPIL1, EIF4E, HPRT1, RANBP1, RBM10, SRP54, FKBP2, DPP7, CSDE1, DBNL, BLVRB, OTULIN, MGST3, CDV3, DHX15, TOP1, NSUN2, NTMT1, PDHB, PRKACB, PHB1, STIP1, RPS15A, TCP1, METAP2, CSNK2A1, CNN2, EFTUD2, H3C1, ISG15, EEF1G, RBMS1, CD55, SERBP1, NUP155, PSMA6, DRG1, KRT19, GTF3C4, ARL1, SRP72, CAPZA1, SEC23A, ANP32A, NUP188, WDR36, TTLL12, ATXN10, SF3B2, SSBP1, ENAH, HACD3, NGDN, FAM120A, ACTR1A, PLSCR4, SUGT1, CAPG, EIF4H, TMCO1, GBP1, SSB, MTCH1, MAP1B, RPL10, POLD1, EIF3F, UGGT1, PACSIN2, SMARCC1, ATP5PF, TOMM70, ALYREF, EDIL3, RRP1, RAB11B, PRKAR1A, GNPDA1, TPM1, ACTC1, FOLR1, PWP2, CNDP2, COXFA4, HUWE1, PSMC2, THOP1, PPIB, SMC4, RBM14, HNRNPA3, SAR1B, RPS28, SAE1, PHB2
